Paper: PMC4990448
Gene lists read by software from the paper's tables and supplementary files (Rummagene). Names were converted to human gene symbols, whatever the organism studied; row order is not kept.

Column: v1.xml-TABLE_5-mRNA_Symbol
Genes (37): SZT2, RAD52, PPP3CB, LRRC59, EFHC1, C1RL, RERE, CNTNAP2, FGD2, PHF21A, SUN2, EPB41L5, TNKS, ESRRG, GCK, ICOSLG, SYT1, ZNF395, EPB41L4A, UTP11, EIF5, RIMBP2, IQCE, GABRA1, MYO9B, SLC6A4, PCDHGB6, APH1A, KLF13, PARP11, SV2B, YIPF6, GGA1, AFF1, TCF7, VASH2, PLEKHA2
